Paper: PMC11775103
Source: Rummagene, which extracts columns of genes from supplementary tables. Genes are given as human symbols even where the study used another organism, and not in the table's order.

Column: 41598_2025_Article_88118.nxml-Table_2-Exposure; 41598_2025_Article_88118.nxml-Table_3-Outcome
Genes (14): MAFG PDE5A MAP1LC3A PMM2 ABO FAM3D PGLYRP1 L1CAM GLUL NFE2L1 CHST15 FAM3B ADH7 FTMT
